Source: Rummagene, which extracts columns of genes from supplementary tables. Genes are given as human symbols even where the study used another organism, and not in the table's order.

Genes (2423): ABCA2, ABCA4, ABCA7, ABCB6, ABCD4, ABHD18, ABHD5, ABI1, ABLIM1, ABRAXAS1, ABTB1, ABTB2, ACAA1, ACAD10, ACAD11, ACAD8, ACAD9, ACADVL, ACAP3, ACCS, ACD, ACER3, ACIN1, ACOT8, ACOX1, ACSF3, ACSM3, ACTR3B, ACYP2, ADA, ADAM28, ADCK5, ADCY3, ADD3, ADGRF1, ADGRG6, ADGRL1, ADIRF, ADPGK, ADPRM, AEBP2, AEN, AFAP1, AFDN, AFF4, AFMID, AGAP1, AGAP3, AGAP4, AGBL5, AGO1, AHCYL2, AHI1, AHNAK, AK2, AK9, AKAP10, AKAP11, AKAP8, AKAP8L, AKAP9, ALDOC, ALG11, ALG1L2, ALG8, ALKBH2, ALPK1, ALS2CL, AMBRA1, AMMECR1L, AMPD2, ANAPC10, ANAPC11, ANAPC16, ANAPC2, ANAPC4, ANAPC5, ANAPC7, ANGEL1, ANKDD1B, ANKH, ANKHD1, ANKLE2, ANKMY1, ANKMY2, ANKRD10, ANKRD13B, ANKRD13C, ANKRD13D, ANKRD18A, ANKRD29, ANKRD36, ANKRD36C, ANKRD52, ANKRD54, ANKRD6, ANKS6, ANKZF1, ANLN, ANO8, ANO9, ANTXR2, ANXA2, ANXA9, AOPEP, AP1G1, AP1G2, AP2M1, AP3S2, APAF1, APBB2, APBB3, APH1A, APOO, APP, ARAF, ARFGAP2, ARFIP2, ARG2, ARGLU1, ARHGAP11A, ARHGAP12, ARHGAP26, ARHGAP30, ARHGAP33, ARHGAP40, ARHGAP5, ARHGAP8, ARHGEF18, ARHGEF5, ARHGEF7, ARID1A, ARID3A, ARID3B, ARID4A, ARIH2, ARK2N, ARL13B, ARL14EP, ARL16, ARL4A, ARL6, ARMC3, ARMH4, ARNT, ARPP19, ARVCF, ASAH1, ASB8, ASH1L, ASIC1, ASPM, ASXL2, ATAD2B, ATAD3B, ATAD5, ATAT1, ATF5, ATF7, ATG13, ATG16L1, ATG16L2, ATG4B, ATG4D, ATG9A, ATG9B, ATL3, ATP10A, ATP10D, ATP11A, ATP11B, ATP23, ATP2C1, ATP2C2, ATP6V0A2, ATPSCKMT, ATR, ATRIP, ATRX, ATXN1, ATXN2, ATXN2L, ATXN3, AUH, AURKB, AVIL, AXIN1, AXL, B3GALNT2, BABAM1, BACE1, BAG6, BAHCC1, BAP1, BAZ1A, BAZ2B, BBIP1, BBOF1, BBS1, BBS4, BBX, BCAM, BCAS3, BCCIP, BCKDHB, BCL11A, BCL2L11, BCL2L2, BCLAF1, BCOR, BCS1L, BDH1, BDH2, BET1, BICD1, BICDL2, BICRA, BIRC5, BIRC6, BLNK, BLOC1S6, BMAL2, BMF, BMPR1A, BNIP2, BOD1L1, BOLA1, BOLA2B, BOLA3, BORA, BORCS8, BORCS8-MEF2B, BPNT2, BPTF, BRAF, BRAT1, BRD1, BRD9, BRF1, BRPF3, BRWD1, BSCL2, BSDC1, BTBD10, BTN3A2, BTN3A3, BUB3, BYSL, C10orf88, C14orf39, C14orf93, C15orf40, C15orf61, C1GALT1, C1QTNF6, C1orf116, C1orf174, C20orf96, C21orf58, C22orf23, C22orf39, C2CD2, C2CD2L, C2CD5, C4BPB, C4orf33, C5orf22, C5orf24, C5orf34, C6orf132, C6orf141, C9orf85, CAAP1, CACTIN, CAD, CADPS2, CALCOCO1, CALU, CAMK1, CAMK2G, CAMKK2, CAMLG, CANT1, CAPN10, CAPN12, CAPN15, CAPN7, CAPN8, CAPRIN2, CARD11, CARD8, CARF, CARS1, CASK, CASP3, CASP8, CBARP, CBFA2T2, CBFB, CBX4, CBY1, CCAR1, CCDC106, CCDC120, CCDC122, CCDC125, CCDC138, CCDC14, CCDC150, CCDC159, CCDC163, CCDC18, CCDC180, CCDC191, CCDC24, CCDC28B, CCDC40, CCDC66, CCDC74A, CCDC77, CCDC78, CCDC82, CCDC88A, CCDC97, CCNDBP1, CCNF, CCNL1, CCNQ, CCR6, CCSER1, CD163L1, CD274, CD44, CD47, CD55, CD59, CDAN1, CDC16, CDC27, CDC42BPA, CDC42BPB, CDC42BPG, CDC42SE1, CDC45, CDC7, CDCA7, CDCA8, CDH24, CDK10, CDK11A, CDK11B, CDK17, CDK19, CDK5RAP3, CDK8, CDKL1, CDV3, CEACAM1, CEACAM19, CELF1, CENATAC, CENPE, CENPL, CENPO, CENPQ, CENPT, CEP152, CEP164, CEP170, CEP20, CEP250, CEP295, CEP350, CEP43, CEP44, CEP57, CEP57L1, CEP63, CEP70, CEP72, CEP78, CEP83, CEP95, CES2, CES3, CFAP119, CFAP126, CFAP410, CFLAR, CHAF1A, CHCHD4, CHCHD7, CHD1, CHD2, CHD3, CHD8, CHD9, CHEK1, CHERP, CHKA, CHKB, CHORDC1, CHPT1, CHRNA5, CHTF18, CHTF8, CIMAP1B, CINP, CIP2A, CIRBP, CISD3, CKB, CKLF, CKMT1B, CLCN2, CLDN15, CLDN7, CLEC16A, CLINT1, CLK4, CLN5, CMC1, CMTM4, CNDP2, CNIH1, CNKSR1, CNN2, CNOT2, CNOT7, CNOT8, CNTRL, COBL, COG3, COG5, COL17A1, COMMD2, COMMD3, COP1, COPE, COPS2, COPS5, COPS7B, COQ4, COQ6, CORO7, COX11, COX16, COX20, CPAP, CPLANE1, CPNE1, CPNE7, CPS1, CPSF7, CPT1B, CRACR2B, CRAMP1, CREB3L4, CREBZF, CRELD1, CRHR1, CRIM1, CRIP2, CRLF3, CROCC, CRTC1, CRTC3, CRYBG3, CRYZ, CSNK2A2, CSPP1, CSTPP1, CTC1, CTDP1, CTNNAL1, CTNNB1, CTNND1, CTSC, CTSL, CUEDC1, CUL7, CWF19L1, CWF19L2, CXXC1, CXXC5, CYB561D2, CYBC1, CYLD, CYP2R1, CYP4V2, CYRIB, CYSRT1, DAB2IP, DAGLB, DALRD3, DAPK1, DAPK2, DAZAP1, DBP, DCAF1, DCAF10, DCAF17, DCAF8, DCLRE1C, DCP1A, DCP2, DCTN2, DCUN1D3, DCUN1D4, DCUN1D5, DDHD2, DDIT3, DDX17, DDX19A, DDX39B, DDX3Y, DDX41, DDX42, DDX43, DDX5, DDX55, DDX59, DDX60L, DECR2, DEF8, DELE1, DENND10, DENND2C, DENND3, DENND4A, DENND4B, DENND5A, DENND6B, DEPDC1, DEPDC5, DERL2, DERL3, DESI2, DGCR6, DGKA, DGKD, DGKE, DGKZ, DGLUCY, DHDH, DHRS1, DHRS4, DHRS4L2, DHRSX, DHX15, DHX33, DHX37, DHX57, DHX58, DIAPH1, DIP2A, DLST, DMAP1, DMKN, DMTF1, DMXL1, DNAH11, DNAH14, DNAH2, DNAH5, DNAI4, DNAJC11, DNAJC14, DNAJC19, DNAJC2, DNAJC22, DNAJC24, DNAJC25, DNAJC4, DNAJC5, DNASE1, DNMT3A, DOCK9, DOK4, DONSON, DPH3, DPP3, DPP9, DRC12, DRC4, DRG2, DROSHA, DSP, DST, DTNB, DTNBP1, DTX2, DTX3, DUS1L, DUSP12, DUSP14, DUSP18, DUSP22, DUSP8, DVL1, DVL3, DXO, DYNC1LI2, DYNC2I1, DYNLRB1, DYRK1B, DZIP3, E4F1, EBPL, ECHDC2, ECT2, EDEM1, EDEM2, EDRF1, EEF1D, EEF2KMT, EFCAB14, EFNA4, EGF, EGFL8, EIF2B4, EIF4A2, EIF4E2, EIF4EBP3, EIPR1, ELAC2, ELK1, ELK4, ELL3, ELMO3, ELMOD3, ELOC, ELOVL1, ELOVL6, ELP1, ELP5, EME1, EME2, EML2, EML3, EMSY, ENAH, ENDOG, ENDOV, ENG, ENGASE, ENKD1, ENTPD3, ENTPD4, ENTPD5, ENTPD6, ENTR1, EOGT, EOLA2, EP300, EPB41, EPB41L1, EPB41L2, EPG5, EPHA10, EPHX1, EPN3, EPS8L2, ERAL1, ERBIN, ERCC6, ERI2, ERICH2, ERP29, ESPL1, ESRP1, ESYT2, ETV6, EXO1, EXOC1, EXOC3, EXOC6B, EXOC7, EXOSC2, EYA3, EZH2, F11R, F3, FAAH, FAAH2, FABP6, FAHD2A, FAHD2B, FAM107B, FAM149B1, FAM153A, FAM174A, FAM184A, FAM193B, FAM199X, FAM20A, FAM219B, FAM221A, FAM228B, FAM3A, FAM50B, FAM76B, FAM91A1, FANCA, FANCC, FANCD2, FANCG, FANCI, FANCL, FANK1, FARP2, FASTKD1, FAT2, FAXDC2, FBF1, FBH1, FBLIM1, FBXL4, FBXL5, FBXL8, FBXO34, FBXO7, FBXO9, FBXW11, FCGRT, FCHSD1, FCHSD2, FCSK, FDFT1, FDPS, FDX2, FDXACB1, FGD1, FGD6, FGFR1OP2, FGFRL1, FHIP1B, FHIP2A, FHIP2B, FHL2, FIP1L1, FIRRM, FIZ1, FKBP15, FKBP7, FLCN, FLNA, FLT3LG, FLVCR1, FMR1, FN1, FNBP4, FNIP2, FNTA, FNTB, FOCAD, FOXK1, FOXRED2, FRAS1, FSAF1, FSTL3, FTSJ1, FUBP1, FUS, FXN, FXR1, FXR2, FYRD1, G2E3, G3BP2, GAB1, GABPB2, GALNT10, GALNT11, GALNT7, GALT, GANC, GAPVD1, GATAD2A, GBA2, GCFC2, GCNT1, GDAP2, GDE1, GDPD3, GEMIN8, GGA3, GGCT, GGNBP2, GGT7, GID4, GIGYF1, GIPC1, GIT2, GKAP1, GLB1L, GLB1L3, GLE1, GLI4, GLIPR1, GLIS3, GLMN, GLS2, GLT8D1, GNAS, GNB1L, GOLGA2, GOLGA8B, GOLGB1, GOLM2, GOLT1A, GON4L, GORAB, GPATCH4, GPBP1L1, GPCPD1, GPR137, GPR137B, GPR35, GPS2, GPSM1, GRB14, GRHL1, GRTP1, GSAP, GSDMB, GSE1, GSTT2, GSTZ1, GTF2H1, GTF2H2, GTF2IRD2, GTF3C1, GTF3C2, GTPBP1, GTPBP10, GTPBP2, GTPBP3, GUCD1, GUF1, GULP1, GUSB, GXYLT2, H3-3A, HACD1, HAGHL, HAPLN3, HAPSTR1, HAUS5, HAUS7, HCFC2, HCN2, HDAC10, HDAC4, HDAC5, HDAC7, HDIP1, HECTD1, HELZ, HEMK1, HERC1, HERC2, HERC4, HERPUD2, HES4, HEXD, HFE, HIBCH, HIPK2, HLA-F, HLTF, HMBOX1, HMGCS1, HMGN2, HMGN3, HMGXB3, HNF1B, HNF4G, HNMT, HNRNPA1, HNRNPC, HNRNPDL, HNRNPH1, HOOK3, HPS1, HPS3, HPS5, HRAS, HROB, HSBP1L1, HSD3B7, HSF1, HSF4, HSH2D, HTATSF1, HTT, HUS1, HUWE1, HYAL3, HYI, ICAM2, ICAM5, IDH3B, IFI16, IFI27, IFI27L1, IFI44, IFI44L, IFNAR2, IFT122, IFT140, IFT172, IFT20, IFT27, IFT38, IFT88, IGHMBP2, IGSF8, IKBKE, IKZF5, IL10RB, IL11RA, IL17RC, IL17RE, IL18BP, IL36R, ILDR1, ILF3, ILK, IMMT, IMPA1, INCENP, INO80C, INO80E, INPP1, INPP5E, INPP5F, INPPL1, INTS12, INTS13, INTS14, INTS15, INTS2, INTS3, INTS7, IP6K2, IPO8, IPO9, IQCB1, IQGAP3, IRAK4, IRF7, IRF9, IRX6, ISOC2, ISYNA1, ITCH, ITFG2, ITGA7, ITGB3BP, ITPA, ITPRID2, ITSN2, IZUMO4, JADE1, JMJD7, JMJD7-PLA2G4B, JMJD8, KANSL2, KANSL3, KARS1, KAT2A, KATNBL1, KATNIP, KAZALD1, KBTBD2, KCNQ3, KCNQ5, KCTD13, KCTD20, KDM1B, KDM3A, KDM4C, KDM6A, KHDC4, KIAA1191, KIAA1217, KIF13A, KIF16B, KIF18B, KIF21A, KIF23, KIF3A, KIF7, KIRREL1, KITLG, KIZ, KLC1, KLC3, KLC4, KLHL12, KLHL17, KLHL18, KLHL2, KLHL21, KLHL22, KLHL23, KLHL42, KMT2A, KMT2C, KMT5B, KMT5C, KNDC1, KPNA1, KPNA7, KRI1, KRT16, KRT86, L2HGDH, L3HYPDH, L3MBTL2, L3MBTL3, LACTB, LAMA5, LAMB2, LARGE2, LCN12, LDAF1, LDAH, LENG8, LETMD1, LGALS9, LIAS, LIMCH1, LIN54, LIPE, LIPT1, LMNTD2, LMO3, LMO7, LMTK3, LONP2, LOXL4, LPCAT3, LPCAT4, LPIN2, LPIN3, LRCH4, LRP11, LRRC14, LRRC27, LRRC34, LRRC37A3, LRRC37B, LRRCC1, LRRFIP2, LRRK1, LRRN1, LRWD1, LSM14A, LSM14B, LTBP3, LTBP4, LTBR, LUC7L, LUC7L3, LY6G5B, LY6K, LYN, MACF1, MACROD1, MACROH2A1, MAGI3, MAGIX, MAGOHB, MAN2B2, MAN2C1, MANBA, MAP3K10, MAP3K12, MAP3K14, MAP3K4, MAP3K6, MAP4K4, MAP4K5, MAPK12, MAPK14, MAPK1IP1L, MAPK3, MAPK6, MAPK8, MAPKAP1, MAPKBP1, MARK2, MARK3, MAST3, MASTL, MAT2A, MATR3, MAU2, MAX, MBD1, MBD4, MBNL1, MBNL2, MBOAT2, MCEE, MCIDAS, MCM3, MCM3AP, MCM9, MCOLN1, MCTP2, MCUR1, MDC1, MEAK7, MED10, MED11, MED14, MED22, MED24, MEF2D, MEGF8, MEGF9, MELK, MELTF, MERTK, METAP1D, METTL14, METTL15, METTL17, METTL23, METTL25B, METTL26, METTL3, METTL6, METTL8, MFF, MFGE8, MFSD2B, MGRN1, MGST3, MICAL1, MICAL2, MICALL1, MICALL2, MID1, MIF4GD, MIGA1, MIGA2, MIMS1, MINDY1, MIPOL1, MIS18BP1, MITD1, MIX23, MKI67, MKNK2, MKRN2, MKRN3, MKS1, MLF1, MLH3, MLLT10, MLPH, MMP17, MMP24, MOK, MORF4L2, MOV10, MPC1, MPDU1, MPHOSPH9, MPP1, MPPE1, MPV17, MR1, MRFAP1L1, MRNIP, MROH1, MROH6, MRPL33, MRPL55, MRPS10, MRPS18C, MRPS24, MRPS31, MRPS33, MRS2, MSH5, MSI2, MSL3, MST1, MST1R, MSTO1, MTA3, MTBP, MTCL1, MTCL3, MTCP1, MTERF3, MTF2, MTFMT, MTFR1, MTFR2, MTHFD1, MTHFR, MTHFSD, MTIF3, MTMR1, MTMR11, MTNAP1, MTRES1, MTRF1, MTRR, MTSS2, MUC1, MUC16, MUTYH, MVB12A, MXD4, MYBPH, MYCBP2, MYNN, MYO15B, MYO19, MYO1B, MYO5A, MYO5C, MYO6, MYOF, MZF1, N4BP2L2, NAA16, NAAA, NAB2, NADK2, NAGK, NAGLU, NAP1L1, NAPB, NAPRT, NASP, NAV1, NAXD, NBAS, NBEAL2, NBPF1, NBPF10, NBPF11, NBPF12, NBPF14, NBPF15, NBPF8, NBPF9, NCAPG2, NCBP3, NCF2, NCKAP5L, NCOR1, NCOR2, NDC1, NDEL1, NDOR1, NDRG4, NDST1, NDUFA3, NDUFAF6, NECAB3, NEDD4L, NEIL1, NEK11, NEK3, NEK8, NEMP1, NETO2, NEURL4, NF1, NFATC1, NFATC2IP, NFE2L1, NFIA, NFKB2, NFKBIB, NFKBID, NFRKB, NFS1, NFYA, NFYB, NGDN, NGLY1, NHEJ1, NHLRC2, NICN1, NIN, NIPA2, NIPAL2, NIPAL3, NIPBL, NISCH, NLK, NLRC5, NME5, NMRK1, NOAZFP, NOCT, NOD1, NOL4L, NOL8, NOS3, NOSIP, NPHP3, NPHP4, NPIPB3, NPRL3, NQO2, NR1H3, NR2C1, NR2C2, NRBP2, NRIP1, NRM, NRP2, NSD1, NSD3, NSMCE1, NSMCE2, NSMF, NSUN5, NSUN6, NSUN7, NT5C3A, NT5E, NTAQ1, NTPCR, NUCB2, NUDT15, NUDT17, NUF2, NUP153, NUP214, NUP54, NUP58, NUP62, NUP62CL, NUP98, NUSAP1, NXF1, OAF, OAS1, OBSCN, OBSL1, OCEL1, ODF2L, OFD1, OGA, OGFOD3, OGG1, OGT, OIP5, OMA1, OPA1, OPN3, OPTN, ORAI3, ORC6, ORMDL1, OSBPL3, OSBPL7, OSGEP, OSGEPL1, OSTM1, OTUD4, OXCT1, OXLD1, OXR1, OXSM, P2RY6, P4HA1, P4HA2, PABIR2, PABPC1L, PABPC4, PABPN1, PACRGL, PACS2, PAGR1, PAK4, PAK6, PALS1, PAN2, PAN3, PAPOLA, PARD3, PARP6, PARP8, PARPBP, PASK, PAWR, PAXBP1, PAXX, PBX2, PCBD2, PCBP4, PCDHA12, PCDHAC2, PCDHGB2, PCED1A, PCED1B, PCGF1, PCGF3, PCK2, PCM1, PCNT, PCNX2, PCNX4, PCSK4, PCYOX1L, PCYT2, PDCD10, PDCD2, PDCD6, PDGFRA, PDK1, PDLIM2, PDP2, PDPR, PER1, PEX1, PEX7, PFAS, PFDN6, PFN2, PFN4, PGAP2, PGGHG, PGS1, PHACTR4, PHAF1, PHC1, PHC2, PHF10, PHF11, PHF19, PHF20L1, PHF21A, PHF6, PHIP, PHKA1, PHKA2, PHKG2, PHYHD1, PHYKPL, PI4KB, PIAS3, PICALM, PICK1, PIDD1, PIERCE1, PIGA, PIGC, PIGF, PIGG, PIGN, PIGO, PIGP, PIGQ, PIH1D2, PIK3R1, PILRB, PINX1, PIP4P1, PIP5KL1, PITPNA, PKD1, PKN2, PLA2G12A, PLAA, PLAGL1, PLCD4, PLD3, PLEK2, PLEKHA6, PLEKHA7, PLEKHG2, PLEKHG4, PLEKHM2, PLK3, PLPP5, PLSCR1, PLSCR3, PLSCR4, PLXNB2, PLXNB3, PML, PMS2, PNISR, PNKP, POC1A, POFUT1, POFUT2, POGK, POGLUT1, POLB, POLE2, POLG, POLG2, POLM, POLR2J3, POLR3C, POLR3G, POM121C, POMT2, POMZP3, PON2, POU2AF3, PPARG, PPAT, PPCDC, PPFIA1, PPFIBP1, PPHLN1, PPIE, PPIL2, PPIL3, PPIP5K1, PPIP5K2, PPM1K, PPOX, PPP1R12A, PPP1R12B, PPP1R12C, PPP1R18, PPP1R26, PPP1R7, PPP1R9A, PPP2R3B, PPP2R5B, PPP3CB, PPP4R1, PPP4R3A, PPP6R3, PPWD1, PRAF2, PRELID3A, PREPL, PRH1, PRKCSH, PRKDC, PRKX, PRMT7, PRODH, PROM2, PROSER1, PRP4K, PRPF18, PRPF39, PRPF40A, PRPF40B, PRPF8, PRR15L, PRR3, PRR5, PRR5-ARHGAP8, PRRC2B, PRRC2C, PRRG2, PRSS12, PRSS16, PRTFDC1, PRUNE1, PRXL2C, PSAP, PSD4, PSMB7, PSMC3IP, PSME2, PSMG1, PSMG4, PSORS1C1, PSPC1, PSPH, PSTK, PTAR1, PTBP1, PTGES3L-AARSD1, PTGR2, PTK6, PTPN13, PTPN18, PTPN21, PTPN22, PTPRE, PTPRG, PTPRH, PTPRM, PTPRU, PUM1, PUM2, PUS10, PUS7L, PVR, PYROXD1, PYROXD2, QDPR, QKI, QTGAL, R3HDM1, RAB11FIP1, RAB11FIP3, RAB6A, RABEP1, RABGAP1L, RABGGTA, RABGGTB, RABL2A, RABL3, RAD21, RAD50, RAD51AP1, RAD51C, RAD54L, RAD9A, RALGAPA1, RALGAPB, RALGDS, RANBP17, RANBP2, RAP1B, RAP1GDS1, RAPGEF2, RASAL1, RASGRF1, RBBP6, RBBP8, RBIS, RBM12, RBM14-RBM4, RBM17, RBM23, RBM25, RBM26, RBM27, RBM33, RBM39, RBM41, RBM42, RBM43, RBM5, RBMS3, RBSN, RC3H2, RCBTB1, RCC1, RCCD1, RCE1, RCOR3, RDH5, RECQL, RECQL4, RECQL5, RELCH, RELL2, RELT, REPIN1, REPS1, REV3L, RFC4, RFC5, RFFL, RFNG, RFX1, RGL3, RGPD5, RGS17, RGS3, RHBDD1, RHBDD2, RHBDD3, RHBDF1, RHOA, RHPN1, RIBC1, RIF1, RINL, RIPK2, RIPK3, RMC1, RND3, RNF111, RNF123, RNF13, RNF135, RNF144B, RNF146, RNF167, RNF19A, RNF212, RNF216, RNF217, RNF24, RNF31, RNF32, RNF39, RNF43, RNF44, RNF8, RNFT1, RO60, ROGDI, ROS1, RPAIN, RPAP1, RPE, RPGRIP1L, RPL22L1, RPL26L1, RPL7L1, RPP14, RPP30, RPP38, RPRD2, RPS17, RPS24, RPS6KA3, RPS6KB1, RPUSD1, RRBP1, RRN3, RSL1D1, RSRP1, RTKN2, RTL10, RUBCN, RUFY1, RUFY3, RUNDC1, RUNX1, RUSC1, RWDD1, RWDD2A, RWDD2B, RXRB, S100A13, SAC3D1, SACK1G, SAFB2, SAMD10, SAMD12, SANBR, SAP30BP, SARM1, SART3, SAT1, SAT2, SAXO6, SBNO2, SCEL, SCG5, SCHIP1, SCLY, SCNN1D, SCOC, SCRN2, SCYL3, SDC1, SDCCAG8, SDR39U1, SDR42E1, SDSL, SEC22A, SEC22C, SEC31A, SEC31B, SECISBP2, SECISBP2L, SELENBP1, SELENOI, SEMA4B, SEMA4C, SEMA4F, SENP1, SENP6, SENP7, SERGEF, SERPINB6, SETD4, SETD5, SETD6, SETX, SFI1, SFXN3, SFXN5, SGCB, SGCE, SGF29, SGK3, SGSM2, SGSM3, SH2D4A, SH3BP2, SH3BP5, SH3D19, SH3GLB2, SHLD1, SHOC1, SHPRH, SIDT1, SIDT2, SIGIRR, SIN3B, SINHCAF, SIPA1L1, SIPA1L3, SIRAL2, SIRT6, SIX4, SIX5, SKIC2, SLAMF7, SLC11A2, SLC12A4, SLC16A13, SLC16A4, SLC16A5, SLC16A9, SLC19A1, SLC1A1, SLC20A1, SLC22A31, SLC22A5, SLC23A2, SLC23A3, SLC25A14, SLC25A15, SLC25A21, SLC25A26, SLC25A37, SLC25A38, SLC25A4, SLC25A40, SLC27A3, SLC29A2, SLC2A12, SLC2A8, SLC30A4-AS1, SLC30A6, SLC30A7, SLC33A1, SLC35A1, SLC35A2, SLC35A3, SLC35A5, SLC35D2, SLC35F6, SLC36A4, SLC37A4, SLC38A6, SLC38A9, SLC39A7, SLC44A3, SLC46A1, SLC4A8, SLC52A3, SLC5A3, SLC60A1, SLC66A3, SLC67A2, SLC6A6, SLC75A1, SLC9D1, SLCO4A1, SLF1, SLF2, SLMAP, SLTM, SLX4, SMARCA1, SMARCA2, SMARCD3, SMC5, SMCR8, SMIM7, SMPD2, SMTN, SNAP25, SNAPC3, SNAPC5, SNED1, SNRNP48, SNRNP70, SNRPE, SNTB2, SNX11, SNX16, SOCS4, SOCS7, SOD2, SP100, SP110, SP2, SPAG4, SPAG5, SPAG7, SPAG9, SPATA2L, SPATA6L, SPATA7, SPATS2L, SPDL1, SPECC1L, SPEF2, SPG7, SPICE1, SPINDOC, SPINK2, SPINT1, SPIRE1, SPOP, SPOPL, SPOUT1, SPPL2A, SPPL2B, SPRED2, SPSB2, SPTLC1, SREBF1, SREK1, SRGAP2B, SRP19, SRP9, SRPK2, SRPX2, SRR, SRRT, SRSF1, SRSF10, SRSF2, SRSF5, SRSF6, SRSF7, SRSF8, SS18, SS18L1, SSBP3, SSBP4, SSH1, ST6GALNAC1, ST7, ST7L, STAG2, STAMBP, STAP2, STARD3, STAT1, STAT2, STAU2, STEAP2, STEAP3, STEAP4, STIL, STK16, STK17A, STK36, STRA6, STRADA, STRBP, STRN3, STUB1, STX3, STXBP1, SUCO, SUGP1, SUGP2, SULT1A3, SULT1A4, SUMF1, SUN1, SUN2, SUOX, SUPT5H, SUPT7L, SUPV3L1, SUV39H1, SUV39H2, SWAP70, SWI5, SYDE2, SYK, SYNE1, SYNJ2, SYNRG, SYT12, SYTL1, SYTL2, SYTL3, TAB3, TADA2A, TAF1, TAF11, TAF15, TAF1A, TAF1D, TAF2, TAF6L, TAF8, TAGLN, TAMM41, TAOK1, TAOK3, TAP2, TAPBP, TARBP1, TARBP2, TARS2, TASOR, TASOR2, TATDN1, TBC1D10B, TBC1D14, TBC1D15, TBC1D22B, TBC1D31, TBC1D4, TBC1D5, TBCCD1, TBCE, TBCEL, TBCK, TBP, TC2N, TCAIM, TCEA2, TCEA3, TCERG1, TCF12, TCF20, TCF3, TCIRG1, TCP11L2, TCTN1, TDP1, TEAD1, TEAD2, TEAD3, TEC, TEDC1, TENT2, TENT4A, TEP1, TERF1, TERF2, TESK1, TESMIN, TEX261, TEX264, TEX30, TEX9, TFIP11, TFPI, TGFB1I1, TGFBR3L, TGIF2-RAB5IF, THAP10, THBS3, THEM4, THNSL2, THOC2, THOC5, THUMPD1, THYN1, TIA1, TIAL1, TICAM2, TIMM8B, TIMM9, TINAGL1, TJAP1, TLE1, TLE2, TM2D1, TM2D2, TM2D3, TMC6, TMCO4, TMCO6, TMEM106C, TMEM107, TMEM11, TMEM116, TMEM126B, TMEM131, TMEM156, TMEM161B, TMEM175, TMEM184A, TMEM219, TMEM231, TMEM234, TMEM260, TMEM267, TMEM39A, TMEM39B, TMEM41B, TMEM45A, TMEM50B, TMEM62, TMEM80, TMEM87A, TMEM8B, TMEM91, TMEM94, TMTC4, TNFAIP2, TNFAIP3, TNFRSF10C, TNFRSF14, TNFRSF25, TNFSF13, TNK1, TNKS, TNPO2, TNS2, TNS3, TOB1, TOM1, TOMM34, TONSL, TOP2B, TOP3B, TOPBP1, TP53I13, TP63, TPCN1, TPCN2, TPD52L2, TPGS2, TPM2, TPP2, TRA2A, TRAIP, TRAPPC12, TRAPPC6A, TREX1, TREX2, TRIM16, TRIM17, TRIM2, TRIM26, TRIM31, TRIM37, TRIM38, TRIM6-TRIM34, TRIM66, TRIO, TRIP10, TRIP12, TRMT1, TRMT10A, TRMT11, TRMT13, TRMT2A, TRMT61B, TRMU, TRNAU1AP, TRNT1, TROAP, TRPC1, TRPC4AP, TRPM7, TRPT1, TRRAP, TSC1, TSC22D4, TSEN15, TSEN2, TSLIG1, TSLIG2, TSNARE1, TSPO, TSPYL2, TSTD2, TTC13, TTC14, TTC31, TTC32, TTC9C, TTF2, TTL, TTLL3, TTLL5, TUBE1, TUBGCP3, TUBGCP4, TUBGCP5, TUBGCP6, TUFT1, TUT1, TVP23B, TVP23C, TWF1, TXNRD1, TYK2, TYW1, TYW5, TZMP1, U2AF1, U2AF1L4, U2AF2, UBAC2, UBE2D4, UBE2W, UBE3A, UBE3B, UBN1, UBOX5, UBR2, UBXN11, UCHL5, UCKL1, UCN, UHRF2, UNC13D, UPF3A, UPP1, UQCC2, UQCC6, URB2, URGCP, USO1, USP13, USP18, USP21, USP28, USP38, USP39, USP40, USP53, USP8, USP9X, USP9Y, UTY, UVSSA, VAMP1, VIRMA, VMP1, VPS13D, VPS37C, VPS50, VPS52, VPS8, VPS9D1, WARS1, WASF1, WASHC2A, WASHC2C, WASHC3, WDR1, WDR20, WDR27, WDR31, WDR33, WDR35, WDR37, WDR4, WDR45, WDR46, WDR53, WDR54, WDR73, WDR75, WDR90, WHR1, WIZ, WNK1, WNT9A, WRAP73, WWC3, XBP1, XKR8, XRCC4, YAP1, YBEY, YIPF1, YJEFN3, YLPM1, YTHDC1, YY1AP1, ZBED11, ZBED3, ZBTB11, ZBTB21, ZBTB25, ZBTB40, ZBTB44, ZBTB48, ZBTB7B, ZC3H11A, ZC3H12A, ZC3H13, ZC3H7A, ZC3HAV1, ZCCHC2, ZCWPW1, ZDHHC13, ZDHHC17, ZDHHC2, ZDHHC20, ZDHHC21, ZDHHC23, ZDHHC3, ZDHHC7, ZDHHC8, ZER1, ZFAND1, ZFAND4, ZFAND5, ZFAND6, ZFC3H1, ZFHX3, ZFHX4, ZFP41, ZFP62, ZFP69B, ZFP90, ZFYVE26, ZFYVE27, ZKSCAN5, ZKSCAN8, ZMIZ2, ZMYM5, ZMYM6, ZNF100, ZNF101, ZNF133, ZNF138, ZNF140, ZNF146, ZNF177, ZNF185, ZNF189, ZNF19, ZNF195, ZNF20, ZNF207, ZNF219, ZNF226, ZNF251, ZNF260, ZNF263, ZNF264, ZNF266, ZNF268, ZNF276, ZNF280D, ZNF282, ZNF286A, ZNF296, ZNF311, ZNF317, ZNF322, ZNF326, ZNF33A, ZNF346, ZNF37A, ZNF384, ZNF419, ZNF425, ZNF430, ZNF436, ZNF446, ZNF45, ZNF468, ZNF496, ZNF512B, ZNF517, ZNF532, ZNF548, ZNF554, ZNF559, ZNF587, ZNF589, ZNF606, ZNF608, ZNF630, ZNF638, ZNF655, ZNF675, ZNF678, ZNF692, ZNF696, ZNF708, ZNF714, ZNF718, ZNF740, ZNF75D, ZNF76, ZNF765, ZNF783, ZNF785, ZNF789, ZNF8, ZNF83, ZNF841, ZNF862, ZNF875, ZNFX1, ZNG1A, ZNG1B, ZNG1E, ZSCAN16, ZSCAN21, ZSCAN22, ZSCAN30, ZSWIM4, ZSWIM7, ZSWIM8, ZSWIM9, ZUP1, ZWINT, ZXDC, ZZEF1, ZZZ3
Column: pgen.1006384.s024.xls-S5-Gene_Name

Genes (6): ATR, CEP164, FMR1, FXR1, MED15, ZFAND1
Column: pgen.1006384.s022.xls-S3-Gene_Name
Caption: changes in affinity and use of proximal versus distal splice sites are summarized in **S3 Table**  Changes in affinity largely explain S34F-associated splicing.Summary of RNA binding affinity changes (Figs 5 and S12) in relationship with observed splicing alterations in isogenic HBEC3kt cells and LUAD samples (S1 and S2 Tables). The columns “Gene Name”, “Coordinates”, “Type” and those prefixed by “deltaPsi_” are defined the same way as those in S1 Table. The remaining columns of the table are defined as follows: “Proximal -3 base” and “Distal -3 base”, nucleotide base immediate upstream of the invariable AG of the corresponding splice site (See Fig 5B for the location of proximal and distal sites); “Proximal S34F vs. WT Ka Fold Change” and “Distal S34F vs. WT Ka Fold Change”, fold change in affinities of the mutant and wild-type U2AF1 complexes for the corresponding splice junction sequence; ns, no significant difference by two tailed t test; “Predicted Effect by U2AF1S34F”, increased or decreased inclusion of the cassette exon or the intron-proximal 5' end of an exon by mutant U2AF1 that is predicted based on fold changes in affinity for both proximal and distal splice site sequences.(XLS)  Click here for additional data file

Genes (514): ABCB6, ABI1, ABITRAM, ABLIM1, ACAD8, ACOT9, ACSF2, ADAT1, AGAP1, ALDOC, ALG13, ALS2CL, AMOTL2, ANAPC10, ANKEF1, ANKMY1, ANKRD9, ANKS3, ANKS6, AOPEP, AP1G2, AP2M1, API5, APOO, ARAP1, ARHGAP12, ARID4B, ARIH2, ARL16, ARMH4, ARRB2, ASCC1, ATAD3B, ATF2, ATG13, ATG4C, ATG4D, ATP5MK, ATR, ATXN1, ATXN2, ATXN2L, AXIN2, BAAT, BAIAP2, BANP, BAZ1A, BAZ2A, BCAP29, BCAS3, BCORL1, BIN1, BLTP1, BMAL2, BNIP2, BOLA3, BPTF, BRD1, BTC, BTD, BUB3, C1RL, C22orf39, C3orf18, C4orf33, C5orf22, CALU, CAMK2B, CANT1, CAPN1, CAPN12, CAPN7, CARMIL1, CASK, CASP1, CASP8, CCDC144A, CCDC186, CD44, CD47, CD55, CD59, CD84, CDC14B, CDC27, CDCA7, CDH26, CDK13, CDKL2, CELSR1, CENPV, CERS2, CFAP221, CFB, CHCHD7, CHEK1, CLASP1, CNDP2, CNOT2, CNOT6L, CNST, COL4A3, COPS2, CORO1C, CRABP2, CRB3, CRYZ, CSNK1E, CTNNB1, CTR9, CUTC, CUX1, CXADR, DAB2IP, DCAF11, DCAF6, DENND6B, DHRS4L2, DHX32, DIABLO, DLG1, DMKN, DNAJC19, DNAJC21, DNASE1, DOCK9, DONSON, DPH3, DPH5, DRC8, DSN1, DTX2, DUSP12, DVL1, EAF1, EBPL, ECD, ECHDC2, EEF2KMT, EFCAB14, EGFR, EIF4A2, EIF4E2, ELP1, EME2, ENTR1, EPB41, EPG5, EPS8L1, ESR1, ETV5, EVA1A, EVC, EXOSC7, FAHD2A, FAM107B, FAM193B, FAM219B, FAM221A, FAM222B, FAM228B, FAM3A, FAM76A, FARSB, FAXDC2, FDPS, FERRY3, FGFR1OP2, FGFR2, FKBP14, FLVCR2, FMR1, FTSJ1, FXR1, G6PC3, GEMIN7, GIT2, GKAP1, GLB1, GLB1L, GNAS, GNPTAB, GOLT1A, GRTP1, GSAP, GSDMB, GTF2H2C, GUCD1, GUF1, GUSB, HGSNAT, HLA-DPB1, HLCS, HMGCR, HNRNPA1, HNRNPM, HPCAL1, HPS3, HSF4, HYCC1, HYOU1, IARS1, IFI27, IFI44, IL17RE, IL4I1, IL7, IMMP1L, INCENP, INTS13, INTS14, INTS8, IPO7, IQCB1, IRAK4, ITGAE, ITGB2, ITGB3BP, ITGB6, JAML, KANSL3, KCTD20, KCTD9, KDM3A, KDM5B, KDM6A, KHDC4, KIAA1191, KIAA1217, KITLG, KIZ, KLC1, KLHDC10, KLHL20, KMT2D, KRABD4, LAMP2, LARP1, LARP4, LDAF1, LDHD, LETMD1, LIAS, LMO7, LRP1, LRRFIP2, LRRK2, LSM14A, MAP4K3, MAPKAP1, MARK2, MARK3, MCFD2, MED13, MED15, MED24, MERTK, METTL15, METTL25B, METTL26, METTL8, MFF, MFSD2B, MIMS1, MMAB, MMS19, MNAT1, MPDU1, MPI, MPRIP, MPV17, MPZL3, MR1, MRPL35, MTF2, MTHFSD, MTIF3, MTMR3, MTNAP1, MTSS1, MUC15, MYEF2, MYNN, NAE1, NAP1L1, NCOA1, NCOA2, NCOR1, NDUFAF6, NFAT5, NHLRC3, NIPA2, NLRP2, NOP2, NOSIP, NPAS2, NPEPPS, NPHP3, NPIPA1, NR4A2, NSG1, NSMCE2, NUMA1, NUP214, NUP54, NUP58, NUP62CL, OAS3, OCEL1, OPTN, OS9, P4HA2, PABPC4, PACRGL, PAM, PAQR4, PARD3, PCBP4, PCM1, PCNX4, PDPR, PHTF2, PICALM, PIGG, PLA2G6, PLCH1, PLD3, PLEKHA6, PLOD2, PNISR, POLB, POMT1, PON2, POP5, PPHLN1, PPP1R12A, PPP1R3F, PPP4R1, PRKAB1, PRR14, PRR3, PRRC2C, PRUNE1, PTBP1, PTGR2, PTK2, PTPN2, PTPRF, PTPRJ, PTPRS, PUM1, PUM2, PWWP3A, QSOX1, R3HDM1, RAB6A, RAD17, RAD50, RAD54L, RAPH1, RASGRP4, RBIS, RBM11, RBM38, RBM41, RBM6, RELCH, RESF1, RETREG3, RGN, RHOBTB3, RHOC, RHOT1, RIPK2, RIPOR1, RIT1, RLIG1, RNF212, RNF216, RNMT, RO60, RPAIN, RPS6KC1, RSRP1, RTN2, RWDD2B, S100A13, SACM1L, SAT2, SCEL, SDCCAG8, SEC31A, SECISBP2, SEMA4A, SETD4, SETX, SFI1, SGK3, SGMS1, SH3D19, SH3YL1, SHROOM3, SINHCAF, SIRT1, SLAIN2, SLAMF7, SLC16A4, SLC25A29, SLC25A32, SLC30A6, SLC39A6, SLC39A9, SLCO1B3, SLTM, SMARCA1, SNAPC3, SNAPC5, SNRPB, SNX21, SOCS4, SORBS2, SP100, SPHK2, SPIDR, SPINT1, SPPL2A, SPTB, ST6GALNAC6, STAP2, STRADA, STRAP, STRN3, SULT1A2, SWI5, SYCP2, SYNE1, SYT17, SYTL1, SYTL3, TAF8, TASOR, TBC1D14, TBC1D16, TBCD, TBL1XR1, TCAIM, TCTN3, TEAD2, TENT2, TEX30, THADA, THEMIS2, THOC5, THUMPD1, THUMPD2, TMCC1, TMCO4, TMEM11, TMEM116, TMEM131, TMEM164, TMEM25, TMEM41B, TMEM62, TMEM63A, TMEM87B, TMX2, TNRC18, TOPBP1, TOR1AIP2, TOR2A, TPD52L1, TRAPPC6A, TRPM2, TSC22D4, TSEN2, TSTD2, TUT4, TYW1, U2AF1, UBA2, UBAC2, UCHL5, UGP2, UPP1, URGCP, USO1, USP33, USP53, VARS1, VRK2, VSIG10, WASF2, WDR6, WRAP73, WSB1, XRRA1, ZBED11, ZBTB32, ZDHHC16, ZFAND1, ZMIZ2, ZMYM3, ZNF138, ZNF140, ZNF185, ZNF263, ZNF326, ZNF608, ZNF655, ZNF721, ZNFX1, ZRANB2, ZUP1
Column: pgen.1006384.s021.xls-S2-Gene
Caption: S34F-associated alterations in both our isogenic cell lines (S1 Table) and in LUAD transcriptomes (**S2 Table**)  Differentially spliced events in LUAD samples with or without a U2AF1 S34F mutation.Same as S1 Table, but for splicing events that are differentially spliced in the thirteen LUAD samples with the U2AF1S34F mutation versus all WT samples by group comparison. “p-value”, p-value computed with the Mann-Whitney U test for group comparisons.(XLS)  Click here for additional data file

Paper: PMC5077151 (part 2 of 3)
